Paper: PMC7237415
Source: Rummagene, which extracts columns of genes from supplementary tables. Genes are given as human symbols even where the study used another organism, and not in the table's order.

Column: 41598_2020_64623_MOESM2_ESM.xlsx-MACROD1_MS_Table-Gene_Name
Caption: Supplementary information2
Genes (465): DPYSL4, KIF4A, STRN, SPAG9, RPA1, SHTN1, HP1BP3, ZC3H4, JMJD1C, DNAJA2, WRNIP1, ALYREF, RTN4IP1, BMS1, MEPCE, LBR, RSBN1L, DDX42, SART3, SPDL1, CHD4, SUGP1, PRPF3, PSPC1, PIP4K2C, N4BP1, CALD1, PRPF31, ZNF384, DKC1, NUDT5, PUS1, DNTTIP2, NOP2, TACO1, NELFA, MTMR6, DHX38, NDUFAF7, CCDC174, ZNF638, EHD1, AK4, SART1, SCAF1, DIMT1, PNO1, ZNF281, ZNF280C, RNF113A, YAP1, INTS4, GTF2F1, KNOP1, NAT10, RBM33, MRPS9, FUBP1, HNRNPA1, SF1, CCAR2, PPP4R3A, TSR1, GRSF1, SUPT6H, WDR33, AHCTF1, NUP153, POLD2, WIZ, EARS2, CSTF2, MRPS24, NVL, BBX, PTCD3, SNW1, NUDT21, TCOF1, NUP98, SHMT2, NDUFAF2, COIL, PPWD1, ZNF148, BLM, TAF9, NOL11, SFSWAP, RFC1, NFS1, SCML2, MDH2, RRS1, ERCC6L, PHF3, RPS7, RIF1, RTN4, MAPRE2, NUP50, PNPT1, URB1, VWA8, PNISR, RBM26, EPB41, PPFIBP1, RRP7A, PSME3IP1, TRRAP, PES1, MRPS7, TEX10, SRRM1, TJP1, ZYX, DENND4C, SLC30A9, PYCR1, PIH1D1, MMAB, CCNK, DDX31, POLG, IPO8, PLIN3, DDX49, NOC3L, RPAP2, PAK2, GLS, ACOT9, ANK3, WAPL, MASTL, ESS2, MTIF2, PPIL4, RBM39, DHX37, ZRANB2, NUP62, POLE, UTP20, PDAP1, G3BP1, CDC5L, MKI67, SMARCA4, POGZ, MDC1, TCERG1, IMPDH2, LETM1, ZC3H18, PTPN13, ELP4, PYCR2, DSG2, ZNF362, ZC3H14, GTF2F2, PUF60, PIP4K2B, MCM10, LRWD1, PHIP, MTDH, HNRNPAB, STMN1, RBM6, ARHGAP35, WDR70, RAVER1, NONO, BYSL, NSFL1C, TANGO6, MRPS35, ZMYM3, ACOT1, MRPS27, HCFC1, XRN2, CPSF6, PDS5B, ANP32E, POLDIP3, ADD3, RBM12B, PARD3, DNMT1, ZBTB21, ARPIN, GTF2E2, NCAPD3, INCENP, CIZ1, LAS1L, AQR, BEND3, SET, MRPS34, TP53BP2, SAP30BP, CDC73, MRPL46, RBM28, NAA30, SLC7A5, CWC15, CHD1, DNAJC13, MACROD1, GOLGA5, MRPL48, NOP14, MSH3, KLC2, PAXBP1, SPEN, U2AF2, GPATCH4, C1QBP, NOL9, MRPS22, MRPL45, GTF2E1, TTK, UBE2O, FTSJ3, HNRNPUL1, CTR9, FUS, HINT2, RBBP6, WDHD1, USP28, COQ8A, POM121C, NDUFV3, MAP4K4, SLC4A7, HNRNPR, TRMT10C, ATXN2, PHKA1, YLPM1, NAA25, SAFB, RBM10, TFAM, DHX57, AFG3L2, SLX9, RANBP3, VPS51, RBM17, MRPS23, NAP1L4, PRKAA2, DIDO1, SUB1, GCFC2, BCLAF1, CCT8, DDX41, CS, EMSY, TSHZ3, KDELR2, CLUH, NOL10, DGCR8, SETX, CIAPIN1, IK, EPB41L2, ZW10, SENP1, DMAP1, ZMYND8, GTPBP10, TMPO, LEO1, PRORP, TOP2A, SMARCAL1, SF3B2, AKAP12, TOP2B, CHERP, PRRC2A, CACTIN, ADNP, TFIP11, TASOR, GPATCH1, ALDH3A2, GNL2, ACOT2, RBM27, MED1, EIF4B, ALDH1L2, NACC1, FKRP, WDR6, POLRMT, PARN, MFAP1, DNAJB1, FHL1, CDC27, VCPIP1, GTF2I, THRAP3, DDX46, ATIC, PCF11, CACNA1C, EPB41L3, C1orf52, BRD4, CD2BP2, NOL8, XRCC1, HSPE1, GLUD1, DDX10, TAF2, CHD3, XIAP, IGBP1, MRPS2, TNRC6B, NOPCHAP1, FAM50A, LRPPRC, CEBPZ, THOC2, CWF19L2, MYSM1, PHB2, ATPAF1, ATP5F1B, RBM5, IWS1, PUM1, REXO4, ALG13, PNN, UPF1, STRN4, SUGT1, PAPOLA, RSF1, KIF23, GLYR1, MTNAP1, LIMD1, YTHDC2, NPM1, MCM3AP, RTF1, KMT2A, TBC1D10B, BAZ1B, SNX4, MRPS31, SMARCA5, HTATSF1, SSBP1, SLC3A2, TIMELESS, RFX1, ZFC3H1, KTN1, GABPA, RADX, SUPV3L1, UTP14A, MYBBP1A, HNRNPA0, CLPX, PRCC, YKT6, KDM3B, NDUFAF4, PPIL2, ACIN1, TAF1, MARK2, PDK3, DHX29, NUMB, ACAD9, OGDH, SH3PXD2B, PAF1, KRI1, THEM6, URB2, DDX27, TLK2, RRP1B, SLC1A5, ANAPC5, AGTPBP1, NOC2L, XAB2, RHOC, FIP1L1, ARID3B, SF3A1, SMARCA1, CHAMP1, PMPCA, JPT1, DHX33, USP34, VIRMA, CCDC47, KNL1, SUGP2, ESF1, TIMM44, RSL1D1, SRSF10, PHAX, KIFC1, RPRD2, CCNT1, GATAD2B, PPP6R2, PELO, CDK12, RNF213, CHD8, RRP12, ORC2, DBT, PPP1R10, RNPS1, ATAD5, EYA3, SDAD1, TP53, LIN54, ZMYM1, TTF2, SMARCC1, CHMP5, USP36, WBP11, U2SURP, PSME3, CBX8, ZC3H11A, CWC22, HSPA6, USP47, KPNA1, PPAN

Column: 41598_2020_64623_MOESM2_ESM.xlsx-MACROD1_MS_Table-Gene_Name_1
Caption: Supplementary information2
Genes (514): PARG, TAF1, SUGT1, TOR1AIP1, ZMYM1, CSTF2, RBM17, TOP2A, RBM27, RPAP3, NUP133, PNO1, RTN4IP1, RRS1, SUPT6H, THOC2, SERBP1, CDC27, CRNKL1, TJP2, SF3A1, GTF2F1, SPART, CAP1, FERMT2, RPS23, ZBTB21, DCP1A, RAD21, NKRF, NPM1, ESYT2, TNRC6B, CHD7, ELF2, GRSF1, DENND4C, STRN, WDR76, SLC7A5, CCDC47, PPP1R10, FHL1, SF3A3, HINT2, CTBP2, FAM50A, GATAD2B, BOP1, PIK3R4, EPB41L3, ANKS1A, KIF5B, ZBTB10, DNAJC9, NOL10, PDCL, GTF3C4, CCNK, TSR1, KNOP1, GCFC2, XRN1, LMNB1, HIBCH, PIH1D1, DSG2, RPS24, NOL11, GTF2E2, ZC3H4, RPRD1A, VWA8, DHX8, BOD1L1, PCF11, SF3B2, THRAP3, GEMIN4, MPP1, MFAP1, SNX2, SART1, PPP2R5D, MMAB, PSIP1, BCLAF1, DNTTIP2, KDELR2, NCOA5, IPO7, GNL2, CWF19L2, SLC4A7, HSD17B10, KPNA1, ARHGAP1, SUZ12, FANCI, TCOF1, JPT1, CIP2A, DBT, NOL8, NDUFAF5, DGCR8, TANGO6, EFL1, AFDN, GTF2F2, STRBP, HTATSF1, FTSJ3, DNAJA2, CEBPZ, NUDT5, NDUFV3, QRSL1, IDH3B, PYCR1, CHD1, CLPX, TASOR, STK38, RPA1, BIRC6, PGAM1, CHD1L, ERBIN, VIRMA, POGZ, KRI1, CTNND1, BPTF, MEMO1, WDR6, C1QBP, DST, SYMPK, SRPK1, RPRD2, INTS1, SCRIB, SF1, FANCD2, IPO9, BRIP1, PSME3, ZNF280C, MAVS, SDAD1, ZC3H15, PAF1, ZC3H11A, GLUD1, CBX2, PDS5A, EIF3M, IARS2, HEATR1, MAP7D3, NUFIP2, MDC1, LRBA, HCFC1, TCERG1, SNW1, SYNCRIP, LYPLAL1, SHMT2, RBM26, DNMT1, YARS2, SIN3A, STMN1, EPS15L1, HNRNPA0, CHD8, SRSF11, PRIM2, TRMT10C, PHF3, SSBP1, DIDO1, MAGED2, TOP2B, POLRMT, UTP20, DVL2, HELLS, UTP14A, ALDH3A2, DDX50, AFG3L2, MEPCE, CPSF6, RFC1, TIMM44, AGTPBP1, MRPS27, IFIT5, PDAP1, SET, CSDE1, DPYSL4, CCT8, LRWD1, SUGP2, FAM120A, CLUH, MTNAP1, CCNT1, FHOD1, TJP1, BRAP, LAS1L, MPHOSPH10, REXO4, YKT6, POLR2B, U2AF2, WDR43, RRP12, AHCTF1, DRG2, LONP1, BEND3, NUMB, SAP30BP, CWC15, SUGP1, MTDH, ECD, DDX10, NOC3L, SRBD1, MRPS2, PAXBP1, BRD4, STEEP1, ZFC3H1, WASHC5, NONO, SART3, FAF2, KIF23, CTR9, ZC3H18, TSFM, ACAD9, UBE2O, CIAPIN1, APBB1, RBM39, PRPF6, NFATC2IP, VCPIP1, NUDT21, PYCR2, USP36, DNAJB1, ARID3B, NOC2L, MSH3, TNIK, PRCC, DDX42, CSTF2T, PPP4R3A, FIP1L1, MYSM1, YAP1, WAPL, GPATCH1, WRNIP1, LEMD3, PRORP, HBS1L, ARHGAP35, RANBP3, RBM14, XAB2, GTPBP1, AAK1, AP2A2, DDX41, BLM, TMPO, SCFD1, LRPPRC, C1orf52, RTF1, MRPS9, DIAPH3, EMSY, PRP4K, MDH2, NOP2, EARS2, AP3D1, TIMELESS, USP34, PTCD3, RBM12B, ABCB7, MCM4, CHAMP1, ACIN1, ESF1, SLC1A5, AKAP12, MRPS22, NDUFAF4, SURF6, TPX2, WDHD1, SHTN1, PCNP, PRRC2A, ZNF512, KIF2C, ORC2, TFAM, NUP50, GPKOW, RBBP6, CEP170, MACROD1, PPFIBP1, SCAF4, DDX27, CYFIP1, HNRNPH2, ZFR, RPRD1B, KIF2A, GYS1, TOP1, RBM6, EHBP1, SLC3A2, ZNF148, EIF4B, RAVER1, CDC40, ZRANB2, ESS2, UBTF, LBR, LLGL1, SH3PXD2B, PTPN13, IGF2R, MSH6, DHX57, PES1, CHD3, PNPT1, TBC1D4, KIF4A, SNRPD3, TEX10, CDK12, FASTKD2, SUPV3L1, VPS51, ACOT1, GFM1, CDC5L, RBM33, LETM1, TRRAP, MYO6, POLDIP3, PNISR, CDCA2, MTMR6, WIZ, CD2BP2, MCM10, NAT10, INTS3, PDS5B, ARHGEF2, OSBPL11, ANLN, PNN, PGP, PUF60, NFS1, SMARCA5, ACOT9, BUB1B, ZNF207, DECR1, NACC1, RBM25, NELFE, HSDL2, FUBP3, CLINT1, ZNF281, AKAP1, IK, FAM91A1, TRIR, MRPS24, HP1BP3, SPEN, ATP5F1B, PUS1, PCBP1, DDX31, KNL1, ALDH1L2, POLG, ATIC, BTAF1, STAT3, TXNL1, GPATCH4, XRN2, LYPLA2, NOL9, SPTAN1, SPDL1, KIFBP, ATPAF1, GLS, GTF3C3, KDM3B, USP10, SLX9, YLPM1, EXOSC10, TNPO3, SFXN1, RADX, LENG8, WDR70, SLC25A11, CALD1, PPIL4, GATAD2A, LIG3, BMS1, SMARCAD1, SENP1, WBP11, TSLIG3A, GLYR1, CWC22, CUL4B, AHCYL1, NOP14, RBM10, KIF22, MAPRE2, MRPS31, EIF2S3, G3BP1, NBN, DHX29, RPLP2, HLTF, CHERP, URB2, NDUFAF2, ADD3, TFIP11, SMC3, KIFC1, PAPOLA, RPAP2, DDX24, SLC30A9, URB1, WDR44, DHX38, POLE, TACO1, WDR36, YEATS2, DDX46, ACOT2, SUPT16H, SHC1, BAZ1B, CHD4, CCAR2, PRPF3, DHX37, DHX16, ATAD2, ORC3, MED1, PSPC1, CPSF3, HNRNPAB, YTHDC2, BAZ1A, PAK2, MRPL10, SCML2, PDLIM5, TALDO1, SCAF1, ADNP, FUBP1, NCAPD3, HSPE1, SMARCA1, ZW10, ZNF638

Column: 41598_2020_64623_MOESM2_ESM.xlsx-MACROD1_MS_Table-MACROD1_Exp1_and_MACROD1_Exp2
Caption: Supplementary information2
Genes (292): PPP4R3A, C1QBP, GNL2, SCML2, VIRMA, WDR70, NFS1, PCF11, SPEN, SDAD1, WDR6, SUPV3L1, MED1, PAXBP1, ATP5F1B, WIZ, ORC2, MFAP1, NUDT5, TACO1, FIP1L1, DDX42, RTF1, FAM50A, BAZ1B, BCLAF1, ZW10, EARS2, ZNF148, TASOR, HTATSF1, DNTTIP2, STRN, GRSF1, U2AF2, ESS2, MRPS27, MRPS24, SSBP1, DDX27, ACOT1, KRI1, ZC3H4, ATIC, SHTN1, UTP14A, NACC1, SLX9, TJP1, GATAD2B, MEPCE, PYCR2, AKAP12, HCFC1, RBM17, PAPOLA, KNL1, REXO4, MRPS31, DNAJB1, MTNAP1, TNRC6B, ARID3B, ATPAF1, NOP14, DNAJA2, DDX46, KIFC1, KNOP1, DHX29, NPM1, SUGP1, NDUFAF2, SET, UTP20, MAPRE2, CDC5L, RRP12, XAB2, AHCTF1, HNRNPA0, POLG, CSTF2, PPFIBP1, WBP11, PDS5B, MRPS9, GTF2E2, PES1, NOL8, SENP1, PPP1R10, SLC3A2, FTSJ3, CPSF6, CHD4, TOP2A, NUP50, DGCR8, PIH1D1, ZNF280C, RPAP2, DPYSL4, YLPM1, CD2BP2, GLS, NONO, LRPPRC, SUGT1, SAP30BP, CHD8, TIMELESS, MMAB, BMS1, PNPT1, MSH3, FUBP1, NOP2, LRWD1, SCAF1, PAF1, WAPL, PNO1, AGTPBP1, NCAPD3, PTCD3, MTMR6, ACIN1, CDK12, FHL1, CWC22, DDX41, ZNF281, CCNK, EIF4B, SF3B2, URB2, TFAM, ALDH3A2, PUF60, SF1, GLUD1, LAS1L, HP1BP3, SUGP2, ZFC3H1, RBM6, RPRD2, KDM3B, WRNIP1, SPDL1, HINT2, TEX10, THRAP3, YTHDC2, SUPT6H, USP34, TANGO6, NOL11, DBT, PRCC, CEBPZ, NDUFV3, NUDT21, MTDH, RAVER1, SMARCA5, TMPO, PRRC2A, PTPN13, CTR9, TAF1, RFC1, PSPC1, LETM1, RBM10, ADNP, POLE, RTN4IP1, ACOT9, SART1, GTF2F2, NDUFAF4, IK, TIMM44, MACROD1, VWA8, CIAPIN1, TRMT10C, RBM26, DSG2, PDAP1, CHD3, TCERG1, CHD1, CHAMP1, SLC7A5, DHX57, GPATCH1, JPT1, GPATCH4, SH3PXD2B, RRS1, MYSM1, RBM27, ZMYM1, EPB41L3, THOC2, PRORP, ADD3, VCPIP1, SLC4A7, MDC1, CLUH, GTF2F1, DHX38, NOC3L, GCFC2, ARHGAP35, ZRANB2, CWF19L2, NOL10, ALDH1L2, SART3, PNISR, RBBP6, MRPS22, NAT10, YKT6, SLC30A9, CLPX, HSPE1, DENND4C, PRPF3, RPA1, RANBP3, URB1, PNN, XRN2, TFIP11, UBE2O, ZNF638, DDX10, ACAD9, GLYR1, KIF4A, BRD4, ZC3H11A, PHF3, DHX37, DNMT1, CCT8, MRPS2, AFG3L2, TOP2B, ZBTB21, NOL9, SHMT2, SMARCA1, NOC2L, TSR1, CHERP, CCAR2, ESF1, POLRMT, HNRNPAB, CCNT1, SNW1, TRRAP, RADX, ACOT2, CDC27, WDHD1, MDH2, KIF23, PPIL4, CWC15, POGZ, MCM10, PYCR1, CALD1, USP36, G3BP1, RBM33, BEND3, TCOF1, NUMB, BLM, DIDO1, C1orf52, KDELR2, POLDIP3

Column: 41598_2020_64623_MOESM2_ESM.xlsx-TARG1_MS_Table-Gene_Name
Caption: Supplementary information2
Genes (621): DDX10, KDM3B, RFX5, PHAX, ARHGAP35, NUFIP2, HELZ, CEP170, NBN, LAS1L, BEND3, PABPC1, HAUS5, LTV1, EPB41L2, PUM1, NOL9, UFD1, BRD4, POLE, STEEP1, RUFY1, MRPS2, CWC15, LIN54, HDLBP, GTF2E2, HNRNPD, NCK2, CHAF1A, STX5, WASHC2A, STRIP1, ALYREF, BOD1L1, CDK2, TRMT10C, CCDC124, MFAP1, PPIL4, RBM28, UBAP2L, ZCCHC3, FKBP3, PPAN, NUP98, RANBP3, VIRMA, PEAK1, WDR70, U2SURP, NCK1, YLPM1, CDC5L, LIMD1, SPART, GLYR1, CPD, CALD1, FMR1, DGCR8, CHTF18, LIG1, SH3PXD2B, COPS5, COIL, WDR33, ALDH3A2, KIF4A, CKAP5, USP48, SCAF1, LENG8, LARP4, NPM1, CCDC47, ELF2, DSG2, SRRM1, CHD4, MARK2, NOP2, MDC1, LARP1B, HNRNPA0, CCAR2, SART3, RPS10, SART1, FAM114A2, ZNF598, C9orf78, CAPRIN1, MSH3, HTATSF1, NEMF, FTSJ3, APBB1, CDK12, DACH1, ATRX, SNX6, LEO1, GPATCH4, ESF1, LBR, EIF4ENIF1, TCERG1, AGO2, ANAPC1, UTP14A, PDLIM1, NELFE, RPP38, TOP2A, CEBPZ, SNX5, ACSL4, CIAPIN1, ECD, TAF1, PPIP5K2, CBX5, ZNF281, NUDCD3, OSBPL8, RAVER1, PARG, SUGP1, POLA1, HCFC1, SF3B2, DIAPH2, KNL1, TOP2B, ERCC6L, RBM19, ADNP, UTP20, LRWD1, ARID3B, SCML2, SBNO1, SAFB, POLD3, ZNF148, EPB41, PRRC2A, DIP2A, TTF2, PAK2, CHERP, MICAL3, PLEKHA1, MKI67, NSFL1C, EIF4G3, ZHX3, DPYSL4, PPP4R3A, WAPL, SNX4, MTA1, PLIN3, STRN3, UBTF, EXOSC10, MCM4, AHCTF1, GTF2F2, CCDC43, ANKRD17, CCDC25, SLC3A2, YTHDC2, RTF1, PGRMC2, FHL1, SND1, RNF213, LTN1, XPC, DHX57, MAP4, LIG3, CLP1, SAP30BP, MYSM1, PSME3IP1, SLC1A5, ZW10, RBM17, TRMT6, NMT1, PDLIM5, PDS5B, URB2, EPS15, SPATS2L, HDGFL2, IGF2BP2, SLC30A9, ELP4, CDC73, TTC28, PIH1D1, KLC2, KEAP1, EIF2A, YBX1, CACNA1C, CPSF6, ZC3H11A, EIF2B3, HNRNPR, NSD2, TWF1, GPATCH1, NUDT5, SUGP2, LIMA1, FUBP3, OTUD4, CHMP5, CSDE1, KDM2A, GTF2I, H2BC26, LSM14A, TEX10, ZNF830, STRN, NUP62, RBM10, NCAPD3, ANP32E, CHD1, YKT6, UTP3, MTR, SAFB2, ENSA, CTR9, ZC3H15, GPRASP2, MTDH, USP47, ZNF362, ZNF280C, ANKRD52, ELP6, PXN, EHBP1, VCPIP1, ANK3, PRPF31, SURF6, NVL, RSBN1L, SNRPD1, AGTPBP1, INTS4, PLEKHA5, MECP2, RADX, PDLIM7, DIDO1, JPT1, DNAJB1, SUB1, MASTL, PAPOLA, RRP15, GPALPP1, TP53, NAA35, ANKHD1, PELO, ATG4C, RRS1, BCLAF1, EIF5, PHC2, ATAD2B, SF3A1, HNRNPA1, URB1, KDM3A, NACC1, ZRANB2, STMN1, RAB3GAP1, SNX2, ESS2, POLDIP3, EIF4H, RPS24, RTN4, RAD21, RBM34, TSLIG3A, PATL1, GTF2F1, NOL10, PAXBP1, KIF13B, ARPIN, CKAP4, NUDT21, CAMSAP2, RPLP2, NOL8, CCNT1, SRPK1, RBM15, PDS5A, TFIP11, IGBP1, MYBBP1A, KMT2A, ZFC3H1, RAPGEF6, VTA1, STK38, RBMX, FUBP1, ZMYND8, RABL6, NFATC2IP, CHD3, TDRD3, AFDN, USP16, TELO2, GIT1, USP10, NOL11, RNF113A, NEK1, DDX46, CLINT1, THRAP3, CCDC85C, TIMELESS, HP1BP3, FAM120A, PTPN13, PES1, ANAPC4, SMARCAD1, PRPF3, PTDSS1, SECISBP2, VCL, DDX42, FKRP, PHIP, POLD1, SERBP1, PPP6R3, SPC24, ZC3H4, G3BP2, PRIM2, PDAP1, SDAD1, GEMIN5, RSL1D1, FAM50A, PA2G4, KIF18B, ZC3H7A, MED1, DDX23, PABPC4, MPHOSPH10, CDC27, MTMR6, ZNF638, DDX6, CDK4, ACIN1, LARP7, DHX29, PIP4K2C, PRRC2C, CCNK, ZNF512B, BAZ1B, SUPT16H, RPL5, DNAJC13, PRPF18, CDCA2, SLC7A5, ZC3H18, NELFA, PRRC2B, KIF5B, BRIP1, FAM91A1, BRAP, MAP2K3, AQR, SLC4A7, RPA1, IGF2BP1, RPAP2, CFDP1, DHX37, TCOF1, ANAPC5, RIF1, PUF60, IBTK, CDK11B, USP36, NOP14, TJP1, PEX14, ZC3HAV1, NOC2L, WBP11, ANLN, DHX38, LSM14B, DDX41, DNMT1, DLG1, ATG2A, PAK4, SLX9, NOP56, CNOT11, RBM33, POP4, CC2D1A, MED23, RBM26, TAGLN2, TFDP1, CPSF3, RSF1, BMS1, SLC4A1AP, DHX8, SRP68, TRMT1L, NUP50, HSPA6, EIF5B, SMARCA5, PDCL, THUMPD3, RPRD2, SMARCA1, GRK2, ATG3, RBM5, DDX55, ARFGEF2, VPS50, FXR2, CDV3, HMGB1, EHD1, PPP1R10, HLTF, STAU1, NONO, TJP2, IPO8, RIOK1, PPP6R1, PPID, NAP1L4, GABPA, PCNP, TNRC6B, HNRNPUL1, UPF2, DNAJA2, EDF1, THOC2, BCAS3, H2AC14, PCF11, EPB41L3, MAPRE2, STRN4, RFC1, MAP4K4, PARD3, SIN3A, SUPT6H, CHD8, ASCC3, USP14, SUPT5H, KNOP1, NUCLEOLIN, C1orf52, GORASP2, TALDO1, ACOT1, CWF19L2, DHX36, EFL1, LARP4B, UBA5, PSIP1, ZYX, HS1BP3, HBS1L, THUMPD1, XIAP, TLK2, MAPRE1, ORC2, ZMYM3, WIZ, BBX, TANGO6, GNL3L, EIF3G, PDCD5, WDHD1, TTK, RPAP3, DHX16, DHX33, ADD3, SF1, TSR1, STAU2, UPF1, LARP1, KRI1, STRBP, SMARCC1, ATXN2, RECQL5, RPL23A, G3BP1, ATXN2L, CNN3, COQ6, BYSL, OARD1, EIF4G1, WDR6, IWS1, PPFIA1, AKAP12, DDX49, SSRP1, MAP3K20, GATAD2B, MAP1S, RNPS1, NIBAN2, NAT10, EIF4G2, TNRC6A, EIF4B, ELOA, RBM27, PPP6R2, GTSE1, RRP1B, ABCF2, PHF8, SCRIB, ORC3, NACA, IK, MSANTD2, PALD1, CNN2, CHAMP1, GAK, GNL2, UPF3B, TOPBP1, TSNAX, RRP12, SYNCRIP, RBM6, SFSWAP, FIP1L1, GCN1, ATG2B, UBE2O, ADD1, SNAP29, SNW1, HNRNPAB, RBM39, CACTIN, SRPK2, TOP3B, TMPO, ERBIN, MLLT1, POU2F1, XRN1, SET, YAP1, DNM1L, CSTF2, HAUS4, DNTTIP2, GCFC2, ZC3H14, EZR, SSB, RMP64, DENND4C, JPT2, NIFK, MEPCE

Column: 41598_2020_64623_MOESM2_ESM.xlsx-TARG1_MS_Table-Gene_Name_1
Caption: Supplementary information2
Genes (726): RNF2, GATAD2A, ARHGAP35, PRCC, ZNF362, AP3D1, ZNF326, RRP12, BUB1B, WBP11, EPB41L3, RSL1D1, NUP214, PAF1, TOR1AIP1, NUP188, PSMD2, GTF3C3, ZNF280C, EFTUD2, FTSJ3, DNTTIP2, ESYT2, TMPO, HNRNPA0, HAUS8, PIH1D1, CC2D1A, MSTO1, KHDRBS1, WDR43, SRP54, SLC1A5, IFIT5, GSPT1, REXO4, LIMD1, ACSL3, RO60, DICER1, GATAD2B, GTF2F1, ANAPC4, CORO1C, MED1, ERBIN, CPD, SUPT16H, FEN1, BBX, RPRD2, PRPF3, DDX24, CHD4, CSTF2T, ATXN2, HMGB1, SF3A3, DDX31, KNOP1, CCT8, DHX29, RRP15, MTDH, PRP4K, ELAC2, PML, KPNA1, CHERP, PDAP1, PDS5B, PDLIM4, TRMT5, NSD1, PHIP, AFG3L2, HCFC1, NUP88, DHX57, PRRC2B, COIL, CCDC22, DDX50, NACA, PCYT1A, ILKAP, USP24, EBNA1BP2, SSB, RBM15, LRRC47, TWF2, LTN1, YTHDF2, BABAM2, SMARCA4, KIF14, ZC3H4, STAU1, NXF1, PARG, DNAJA2, ELP6, ABCF1, DNAJB1, HAUS5, IPO9, SEC23IP, NASP, NELFA, RAVER1, LSM14A, YTHDC2, CRNKL1, CUL4B, NIFK, PES1, BMS1, IGBP1, KDM3B, SCRIB, NAP1L1, ATRX, EIF2B3, CHD7, WIZ, GEMIN4, ZC3HAV1, TANGO6, SYAP1, UPF1, GTF3C4, POLD3, ESYT1, PRRC2A, SCAF1, TIMELESS, KRI1, GEMIN5, CAMSAP1, NELFE, DNAJC13, RBBP6, EPS15L1, ZNF512B, RTF1, FUBP3, APBB1, SURF6, DIDO1, HNRNPA1, LBR, SCFD1, LRWD1, KIF4A, PA2G4, RABGAP1, TNRC6A, BAZ1A, ESS2, SLC7A5, HM13, CEP170, SKIC3, FHOD1, UTP14A, CDC5L, NOC3L, CTR9, SPART, CCNK, ZNF598, BCLAF1, HNRNPAB, RFC1, SEC24B, AP3B1, OSBPL8, ANP32E, SMPD4, LRBA, MAGED2, ANKFY1, KDM2A, PABPC1, NBN, STRN4, TSR1, GPKOW, SMG7, CPSF7, LENG8, NSD3, RTN4, TCERG1, OARD1, DENND4C, TNRC6B, DVL2, MEPCE, MTMR6, STRN, CCDC124, ANLN, MYO1B, ZW10, SUGP1, RPL5, VPS72, SART1, YTHDF1, RPLP2, UBAP2L, PTPN13, RBMX, LUZP1, ELP1, CTPS1, NUDT21, NOL8, COPB2, FIP1L1, PPP2R5D, RANGAP1, TUBA1C, TLN1, RAPGEF6, RANBP3, ZNF281, MAP7D2, NAE1, AGTPBP1, PLK1, AFDN, CKAP5, ANK3, MYSM1, SAMHD1, HTATSF1, NCK1, UBTF, NUFIP2, PPAN, DDX49, PAXBP1, LARP1B, PDS5A, TNPO3, NMT1, DIAPH1, DCP1A, SECISBP2, EIF5B, SMARCC1, CHD3, EIF3M, SERBP1, MKI67, NAP1L4, RBM26, SNRPD3, ASCC3, STK38, PCF11, HEATR1, YBX3, HBS1L, ARHGAP21, GTPBP1, DIAPH3, STAG2, EIF4G2, PPP4R3A, FANCD2, PPIP5K2, MAPRE2, PSIP1, SLX9, DHX8, SPATS2L, RRS1, UBAP2, HAUS6, CHD8, TBC1D4, DDX21, ARPIN, PPP4R3B, CPSF3, DDX6, RABL6, ACIN1, AKAP1, HSPA4, VBP1, CHD1, ESCO2, CYFIP1, SIN3B, GRK2, SRP68, ALDH3A2, PRPF6, PABPC4, WIPI2, CCDC47, HNRNPD, H2BC12, CWF19L1, TP53, MICALL1, ARFGEF2, RNF113A, TIMM44, DDX46, TTF2, ZMYM3, TDRD7, TFIP11, NOP2, GORASP2, RPS23, CDK12, MYBBP1A, ZRANB2, DDX42, HDGFL2, EIF4G3, PUF60, POGZ, SNRPA1, STAT3, BPTF, RAD21, SYNCRIP, GNL3L, BRD4, CHD1L, MEX3A, GPATCH4, GLYR1, NEK9, ANKS1A, TEX10, HS1BP3, ZC3H7A, NPM1, RIF1, ZC3H15, CCDC43, PDCD11, BTAF1, TUT4, RBM17, MAP1S, DSG2, BAZ2A, SNX2, SF3B2, PUS1, TJP1, BIRC6, PRPF31, PUS7, NIPBL, CAPRIN1, RPL23A, EIF5, CIAPIN1, CFDP1, DHX38, TRMT6, RPS10, EFL1, SYMPK, RBM10, TRIM25, FXR1, TRRAP, CALD1, FLII, MSH3, RBM28, MPHOSPH10, PSPC1, DHX33, MPP1, SIN3A, BCR, NUP62, DCTN2, POLDIP3, CSDE1, SNRPD2, DRG2, CHTF18, NOL10, USP15, WAPL, LIG3, SKIC2, MFAP1, RPP38, DNM2, XRCC6, DGCR8, FAM120A, CDK2, POLA1, TOX4, ORC2, RBM39, TTC28, ATG2B, SRP72, ECD, KNTC1, EZR, EDC3, LEMD3, NCAPD3, NOL9, IPO7, ZBTB10, CIP2A, ZNF512, MARK2, VPS51, YEATS2, GTF2F2, CD2BP2, KIF5B, TBC1D10B, LARP1, SFXN1, SMARCAD1, HP1BP3, CD2AP, TDRD3, RNF20, PASK, NCAPH, SRBD1, XIAP, ACSL4, EFHD2, ZNF638, SAP30BP, DST, ZNF148, THRAP3, XAB2, TRIR, CPSF6, LEO1, RECQL5, DNMT1, KIFC1, THOC2, ELP4, NONO, GCFC2, PPIL4, TM9SF3, CEBPZ, ALG13, SHTN1, ZC3H18, FMR1, ORC3, VRK1, ESF1, HNRNPH2, RBM12, PPP1R10, SCAF4, PLRG1, GTF2I, EIF4B, WDR36, RBM34, RPL7A, GPALPP1, HAUS3, AHCYL1, KMT2A, ARID3B, WDHD1, PSMD4, PPP6R3, HLTF, RPA1, ZFR, BRAP, IPO11, SPEN, SNX6, RBM6, SF3A1, NKRF, IK, SPDL1, MAP1B, ORC5, NOP56, OTUD4, DCTN4, SMARCA1, MSH6, CLASP2, COQ6, SF3B1, SYNJ1, MCM4, NUP133, TUT7, ADNP, PDCL, RBM25, STEEP1, SMARCA5, ARFGAP3, DFFA, BCAS3, WDR6, LTV1, UBE2O, NEK1, CCNT1, SUGT1, WDR70, U2AF2, BAZ1B, PEAK1, BRIP1, CBL, LYPLA2, TASOR, DDX10, TAF1, DACH1, STMN1, NOC2L, NUP50, SUB1, MECP2, USP7, MASTL, NOPCHAP1, CLINT1, SDAD1, USP10, ACOT1, PSMC3, CHMP5, RBM27, EIF3C, FANCI, YKT6, EHBP1, CCDC85C, PHF8, NACC1, SAFB, SNW1, SUPT5H, WDR44, ABCF3, ATP5F1B, ATP6V1H, LSM14B, FHL1, GTF2E2, YLPM1, TCOF1, SLK, UBA2, CCAR2, POLR2B, CTBP2, G3BP1, RUFY1, BYSL, GTF3C1, WDR3, DPYSL4, NFATC2IP, MDC1, FAM91A1, PIK3R4, ERCC6L, SART3, SUGP2, TOP2A, PAK2, ARCN1, RADX, GIT1, WRNIP1, GABPA, TOMM40, AHCTF1, POLRMT, KDM3A, CHAMP1, DDX23, BZW1, SUCLG2, TALDO1, FUBP1, TNIK, PDLIM7, UPF3B, SRSF11, ABCF2, PRUNE1, PRIM2, DDX27, MSANTD2, DDX18, SUPT6H, SRPK2, MYO6, NAT10, HDLBP, TWF1, PALD1, TPX2, JPT1, LARP4, RALY, PPFIA1, OSBPL11, RPS3A, SHC1, RBM33, SND1, PIP4K2C, AP2A1, SET, TOP1, CTNND1, TJP2, CNN3, IGF2BP1, IGF2BP2, POP4, MICAL3, GPATCH1, GCN1, UPF2, PIK3C2A, USP14, ELF2, VCPIP1, G3BP2, PHACTR4, NUCLEOLIN, USO1, ENAH, USP36, CWF19L2, SNX4, SLC3A2, INTS1, PCNP, SLC4A7, IBTK, THUMPD3, ALYREF, HELLS, PDLIM5, POLE, NUDT5, RPAP2, ZNF622, PAPOLA, CDC40, CBX2, FERMT2, SF1, HELZ, EXOSC10, UTP20, PSME3, MAP7D3, PRRC2C, TSNAX, URB1, RPAP3, DIP2A, KIF2A, XRN2, MAP2K1, GNL2, SCML2, UTP3, WAC, KIF2C, SRPK1, SH3PXD2B, TXNL1, ZC3H11A, FXR2, SLC27A4, DDX20, STRBP, URB2, ANAPC5, LAS1L, NOL11, YTHDF3, XRN1, POP1, MTR, NOP14, NDRG3, CWC22, PUS7L, EXOC4, RPL24, SMC4, TOP2B, NOB1, DHX16, DDX41

Column: 41598_2020_64623_MOESM2_ESM.xlsx-TARG1_MS_Table-TARG1_Exp1_and_TARG1_Exp2
Caption: Supplementary information2
Genes (437): SDAD1, BAZ1B, PABPC1, NUDT21, SURF6, LSM14A, LTV1, MYBBP1A, HS1BP3, APBB1, SND1, ZNF598, HP1BP3, TSR1, TOP2A, UTP3, MYSM1, SMARCA5, GTF2F1, SERBP1, HTATSF1, WDR6, BRAP, IGF2BP1, RBM6, ZNF280C, RRP12, CFDP1, FMR1, POLA1, NUDT5, GCN1, PDLIM7, MTR, GEMIN5, EIF2B3, PABPC4, LARP1B, TJP1, USP36, ERBIN, RBM33, RBM26, TWF1, CHERP, SUB1, ZC3H18, PRRC2A, UBAP2L, POLDIP3, CKAP5, CPSF6, SNX4, SUGP1, ADNP, HDLBP, NACC1, EHBP1, RTN4, ZNF148, SUPT6H, NOP14, SCML2, STRBP, CCDC43, EXOSC10, CHD8, TTF2, ARPIN, SYNCRIP, LARP1, RNF113A, NOC2L, ORC2, DDX42, NELFA, PARG, THOC2, ATXN2, UBE2O, PAXBP1, SPATS2L, CC2D1A, ACSL4, FUBP3, KIF5B, ANP32E, NUP50, SPART, PDLIM5, TNRC6B, NCK1, ARID3B, RANBP3, RPL5, ESS2, POP4, PPP6R3, PALD1, MFAP1, BCLAF1, MSH3, DGCR8, SLC4A7, CCNK, SNX6, BYSL, EIF4G3, UPF3B, FAM91A1, CALD1, MPHOSPH10, RPL23A, ALDH3A2, TCOF1, G3BP2, SLX9, ACOT1, TNRC6A, VCPIP1, RBM17, PDAP1, PPP1R10, YLPM1, NUCLEOLIN, LAS1L, PPP4R3A, WDHD1, OTUD4, GABPA, SLC7A5, MAP1S, STEEP1, SMARCC1, CSDE1, OARD1, SNW1, STMN1, KNOP1, UPF2, XRN1, PAK2, ORC3, SAP30BP, MTMR6, DNAJC13, RAPGEF6, UPF1, POLD3, HMGB1, KRI1, PRRC2B, PPIL4, AFDN, ZW10, SUGP2, URB2, DNMT1, HNRNPAB, DHX16, YKT6, DHX8, DHX38, SET, SART3, NACA, SUPT16H, NOL11, CDK12, HAUS5, SF1, TANGO6, IBTK, DDX46, CCDC85C, RBM15, LARP4, USP10, NOP56, TSNAX, ELF2, JPT1, PDS5B, TIMELESS, BMS1, MICAL3, WDR70, NOL10, HCFC1, NELFE, ATG2B, WBP11, USP14, ZNF362, HNRNPA1, HELZ, ECD, ARFGEF2, DDX23, SLC1A5, ESF1, NMT1, FAM120A, HNRNPD, SART1, ALYREF, SAFB, POLE, CPSF3, RPP38, PIH1D1, SRPK2, PHF8, BCAS3, PA2G4, BRIP1, ZC3H4, PEAK1, ZC3H11A, NAT10, RFC1, DDX49, FXR2, MDC1, RPAP2, PHIP, NONO, KDM3B, ASCC3, SIN3A, TEX10, ANAPC4, SCAF1, PTPN13, EIF4G2, ANAPC5, TTC28, RRP15, EFL1, SMARCAD1, RADX, RABL6, CHD1, IGBP1, AGTPBP1, IGF2BP2, RIF1, RPLP2, BBX, MCM4, SF3A1, CCDC124, TFIP11, ANK3, THUMPD3, MEPCE, MAPRE2, HNRNPA0, EPB41L3, ERCC6L, RPS10, CCAR2, ELP6, ARHGAP35, MED1, PPAN, GPALPP1, ZRANB2, UBTF, CHMP5, RBM27, MECP2, PRRC2C, CLINT1, RECQL5, CCNT1, RPA1, KDM3A, PIP4K2C, TOP2B, STRN4, CHAMP1, CPD, DACH1, RBM10, GCFC2, SUPT5H, ZC3H15, WIZ, ZNF512B, CHD4, G3BP1, DNTTIP2, RPRD2, GTF2I, LEO1, RBM28, DIP2A, GLYR1, SNX2, RBM34, CCDC47, BRD4, CDK2, KIF4A, CEBPZ, NIFK, ZC3HAV1, PCF11, LBR, SCRIB, TALDO1, DENND4C, IK, SMARCA1, WAPL, ZMYM3, DDX6, DDX10, ANLN, DIDO1, GIT1, NCAPD3, NPM1, GNL3L, EZR, CHTF18, GNL2, RBMX, ATRX, NEK1, MKI67, GPATCH1, NOL8, NOL9, EIF5B, CWF19L2, CEP170, RTF1, RPAP3, XIAP, LENG8, ELP4, NUP62, DNAJB1, TMPO, STRN, FUBP1, PRIM2, PRPF3, PDCL, NAP1L4, RAD21, CDC5L, COQ6, GORASP2, EIF4B, URB1, COIL, PES1, LIMD1, TP53, PPIP5K2, GPATCH4, GTF2E2, FTSJ3, RSL1D1, YTHDC2, NOP2, SSB, HBS1L, THRAP3, LRWD1, DHX33, PCNP, FIP1L1, HLTF, DNAJA2, ACIN1, PAPOLA, AHCTF1, RAVER1, OSBPL8, SRP68, UTP14A, TCERG1, CAPRIN1, TDRD3, ABCF2, GATAD2B, RRS1, PRPF31, LSM14B, SRPK1, UTP20, DPYSL4, EIF5, MSANTD2, GTF2F2, PSIP1, CNN3, RUFY1, GRK2, ZNF281, SH3PXD2B, LIG3, PDS5A, SECISBP2, SLC3A2, NBN, NFATC2IP, DSG2, MASTL, DHX57, CIAPIN1, SF3B2, TRMT6, FHL1, MARK2, STK38, KDM2A, CHD3, HDGFL2, LTN1, PPFIA1, ZNF638, DDX41, TAF1, MTDH, PUF60, DHX29, NUFIP2, KMT2A, STAU1, CTR9, ZC3H7A, TJP2

Column: 41598_2020_64623_MOESM3_ESM.xlsx-MacroD1-Interactors_found_specifically_in_the_MacroD1_dataset
Caption: Supplementary information3
Genes (99): TRRAP, BEND3, HSPE1, CD2BP2, RTN4IP1, TRMT10C, CLPX, USP34, MCM10, REXO4, ATPAF1, ATP5F1B, PNO1, XRN2, NDUFAF4, CWC22, ACAD9, ZBTB21, PSPC1, PYCR2, KIF23, DBT, GLS, SPDL1, EARS2, MRPS27, MTNAP1, CDC27, SHTN1, DHX37, POGZ, PAF1, SPEN, KNL1, VWA8, C1QBP, TIMM44, PYCR1, PRCC, SLC30A9, LRPPRC, DDX27, NOC3L, ATIC, SENP1, NDUFAF2, GLUD1, TASOR, PNN, MRPS31, TFAM, AKAP12, PNPT1, HINT2, TACO1, PRORP, NDUFV3, VIRMA, MRPS22, MRPS2, C1orf52, POLG, ALDH1L2, ACOT9, PHF3, NUMB, ZMYM1, PPFIBP1, XAB2, SSBP1, KIFC1, CLUH, MMAB, KDELR2, CCT8, MRPS9, FAM50A, MDH2, SUPV3L1, SHMT2, NFS1, MACROD1, ACOT2, POLRMT, RBBP6, LETM1, ZFC3H1, CWC15, PTCD3, GRSF1, WRNIP1, MRPS24, BLM, CSTF2, U2AF2, PNISR, ADD3, SUGT1, AFG3L2

Column: 41598_2020_64623_MOESM3_ESM.xlsx-TARG1-Interactors_found_specifically_in_the_TARG1_dataset
Caption: Supplementary information3
Genes (244): MECP2, DHX33, MAP1S, DHX16, HAUS5, LTV1, RAPGEF6, IGF2BP1, GRK2, RPAP3, RUFY1, XRN1, RRP15, RBM15, ZNF362, KIF5B, RBM34, CHMP5, HELZ, COIL, PPIP5K2, LIMD1, MASTL, LSM14B, PRRC2B, NOP56, POLA1, CC2D1A, ASCC3, STEEP1, NBN, AFDN, PARG, ELP4, NCK1, BBX, BYSL, BRIP1, SCRIB, OARD1, PA2G4, LARP1B, THUMPD3, HDLBP, ARPIN, LSM14A, SPART, PPAN, TDRD3, TJP2, IGF2BP2, SUPT5H, POLD3, RPP38, CSDE1, SAFB, SNX6, CPSF3, NMT1, ZC3H18, ANK3, SIN3A, SYNCRIP, USP14, PRPF31, HLTF, HNRNPA1, GPALPP1, SPATS2L, NELFE, TALDO1, ERCC6L, DDX49, NFATC2IP, CNN3, EIF4G3, SNX4, NIFK, KDM3A, PPP6R3, PHF8, PCNP, DDX23, FUBP3, GEMIN5, EIF4G2, XIAP, OTUD4, UPF1, HBS1L, CHTF18, MTR, NUCLEOLIN, EIF5, PAK2, GTF2I, SUPT16H, RPLP2, PEAK1, DIP2A, PDS5A, IGBP1, TRMT6, RABL6, PSIP1, KMT2A, SND1, MCM4, GCN1, ANAPC5, TP53, MICAL3, DACH1, APBB1, RPL5, UBTF, ELP6, STMN1, MSANTD2, LEO1, ZNF512B, CCDC85C, SLC1A5, FXR2, RECQL5, EIF2B3, HS1BP3, HDGFL2, RBM28, NACA, CEP170, GORASP2, SECISBP2, EFL1, PRIM2, OSBPL8, NELFA, FAM91A1, MPHOSPH10, CKAP5, ORC3, ATG2B, CFDP1, SF3A1, CLINT1, CAPRIN1, ZC3HAV1, G3BP2, ZMYM3, LIG3, SMARCAD1, RPL23A, PIP4K2C, USP10, ALYREF, EXOSC10, UBAP2L, NUFIP2, MARK2, RBMX, SRPK2, NEK1, RNF113A, CCDC43, TTC28, STRBP, CCDC124, SMARCC1, SERBP1, SURF6, LENG8, PPFIA1, PDCL, TWF1, ANAPC4, ERBIN, POP4, ANP32E, UPF2, TTF2, COQ6, ZNF598, ARFGEF2, RTN4, ANLN, CDK2, TNRC6A, TSNAX, HMGB1, GABPA, STRN4, SSB, GIT1, LTN1, DHX8, ELF2, CCDC47, LARP4, IBTK, BRAP, SRPK1, GNL3L, ABCF2, RAD21, PHIP, ATXN2, BCAS3, ECD, SUB1, PDLIM7, SRP68, ACSL4, DNAJC13, NAP1L4, PABPC1, EZR, RPS10, ZC3H15, LARP1, UPF3B, PRRC2C, UTP3, KDM2A, CPD, HNRNPD, MKI67, PDLIM5, FMR1, STAU1, FAM120A, EHBP1, PABPC4, RIF1, PALD1, LBR, NUP62, EIF5B, ZC3H7A, DDX6, MYBBP1A, STK38, SNX2, RSL1D1, ATRX
